Paper: PMC6634788 (part 2 of 3)
Gene lists read by software from the paper's tables and supplementary files (Rummagene). Names were converted to human gene symbols, whatever the organism studied; row order is not kept.

Column: pone.0218989.s004.xlsx-S2_File-Unnamed_7
Caption: the different sites indicated that 698 genes were common across all the 3 sites (**S2 File**)  List of concordant, differentially expressed genes obtained from tongue, larynx pharynx and oropharyngeal cancer.(XLSX)  Click here for additional data file
Genes (658): A2ML1 AATF ABCA12 ABCA8 ABI3BP ACLY ACOT7 ACOT9 ACTN1 ACVR1 ADAM33 ADAMTS2 ADH1B ADORA2B AEBP1 AGTRAP AJUBA ALOX5AP ALYREF ANKRD35 ANLN ANO1 ANXA4 ANXA5 AP2B1 AP2M1 APP ARMC10 ARPC1A ARSJ ASAP2 ASPN ATAD2 ATG101 ATP13A4 ATP6V1C1 AURKA AURKB BANF1 BAX BCAT1 BCL2L12 BID BMP2 BNC1 BPNT2 BRD3OS BRMS1 BRMS1L BSG BST2 BTBD18 BTG3 BTNL9 BUD31 BYSL C12orf75 C1QA C1QB C1QC C5AR1 C8orf33 CA2 CALB1 CALU CAMSAP2 CAPN14 CAPN3 CASK CAV2 CBFB CBX7 CCDC152 CCDC71L CCDC9B CCL11 CCL18 CCL2 CCL4 CCL8 CCN4 CCNA2 CCNB1 CCT2 CD14 CD163 CD58 CDC20 CDC45 CDC6 CDCA5 CDH11 CDH3 CDK1 CDK13 CDK2 CDK4 CDK6 CDKN3 CEACAM7 CENATAC CENPF CENPH CENPN CEP19 CEP55 CFAP20 CFAP251 CHI3L1 CHRDL1 CHST11 CIBAR1 CKAP2L CKAP5 CKS1B CKS2 CLCA4 CLDN1 CLEC7A CLIC4 CLU CMBL CMPK2 CMSS1 CNIH4 COL10A1 COL11A1 COL12A1 COL17A1 COL1A1 COL1A2 COL3A1 COL4A1 COL4A2 COL4A6 COL5A1 COL5A2 COL6A2 COL6A3 COL8A1 CORO1C COXFA4L2 CRACDL CRNN CST1 CTHRC1 CTPS1 CTSC CTSL CTSV CXCL1 CXCL10 CXCL11 CXCL12 CXCL16 CXCL3 CXCL5 CXCL6 CXCL8 CXCL9 CYBB CYP2E1 CYP3A5 CYP4B1 D2HGDH DAD1 DBT DCBLD1 DDOST DDX60 DEPDC1 DIAPH3 DIP2A DKK1 DKK3 DLGAP5 DNAJB11 DNAJC14 DPP3 DRAM1 DSG2 DTL DUSP14 E2F7 EBLN2 ECHDC2 ECT2 EDEM2 EGFL6 EGLN3 EIF2S2 EIF5A EIF5A2 EMG1 EMP3 EN1 ENAH ENDOU ENTREP1 EPS8L1 EPSTI1 ERI3 EVA1A EXOSC4 EXT1 EXT2 FADD FAM107A FAM161B FAM3B FAM3D FAP FAT1 FBN2 FBXO5 FBXO6 FBXW12 FCER1G FEN1 FGD6 FIBP FIRRM FJX1 FMO2 FN1 FOXD1 FOXM1 FPR1 FPR3 FSCN1 FUCA2 FUT6 FYTTD1 FZD6 GALNT12 GALNT18 GALNT2 GBP5 GBP6 GJA1 GLMP GMNN GMPS GNLY GNPNAT1 GPD1L GPI GPNMB GPX7 GPX8 GREM1 GSDME GTF2H4 H2BC12 H2BC12L H2BC5 H2BC9 HAT1 HDGFL3 HERC5 HEXB HLF HLTF HMG20B HMGA2 HMGB3 HOXB7 HOXC6 HOXD10 HOXD11 HPRT1 HSPB8 HSPH1 ICAM1 IFI27 IFI35 IFI44 IFI44L IFI6 IFIT1 IFIT2 IFIT3 IGF2BP3 IGFBP3 IL12RB2 IL13RA2 IL1B IL1RAP IL24 IL36G ILF2 IMP4 INHBA ISG15 ITGA5 ITGA6 ITGB1 JOSD1 KDM1A KDM5B KIF14 KIF18A KIF20A KIF4A KIFAP3 KLF2 KLF8 KNSTRN KRT13 KRT16 KRT4 KRT78 LAMA3 LAMB1 LAMB3 LAMC2 LAMTOR4 LAP3 LAPTM4B LCLAT1 LEMD1 LGALS1 LIPG LMNB2 LOX LOXL1 LOXL2 LPAR3 LPIN1 LRP12 LRRC42 LRRC59 LSM2 LTBP1 LTF LURAP1L LY6E LY6K LYRM4 MAB21L4 MAD1L1 MAD2L1 MAD2L2 MAGEA12 MAGEA4 MAGI1 MAL MAMDC2 MAP3K13 MAPKAPK5 MAPRE1 MCM2 MCM3 MCM7 MDK MED30 MEIOC MELK MEST MET MFAP2 MICAL2 MINDY1 MINPP1 MIX23 MMD MMP1 MMP10 MMP12 MMP13 MMP2 MMP3 MMP7 MND1 MNDA MPV17 MRC1 MRGBP MRPL11 MRPL13 MRPL17 MRPL21 MRPL42 MRPL47 MRPS12 MRPS17 MRPS2 MRPS23 MRPS28 MSANTD3 MSH2 MTFR1 MX1 MYC MYH9 MYO10 MYO1B NANOS1 NAXE NCAPD2 NCBP1 NCBP2 NCF2 NEFL NEK2 NEK8 NETO2 NEU1 NFIA NFIL3 NICOL1 NID2 NLN NME1 NMI NONO NRBF2 NTAQ1 NUCB2 NUDCD1 NUDT1 NUP155 NUSAP1 OAS2 OAS3 OCIAD2 ODC1 OIP5 ORC1 ORC5 OSMR P3H2 PADI1 PAFAH1B3 PAICS PAK2 PANX1 PARP9 PBK PCDHB14 PDGFA PDGFC PDIA6 PDK4 PDPN PFDN2 PGF PHLDB2 PI15 PIGX PJA1 PLA2G7 PLAGL1 PLAT PLAU PLAUR PLEK2 PLK1 PLOD2 PLSCR1 PMEPA1 PNISR PNPT1 POGLUT2 POLR3K POSTN PPFIA1 PPIB PPP1R12B PPP1R14C PRC1 PRCC PRMT1 PROCR PRPF4 PRR11 PRTFDC1 PRXL2C PSAT1 PSENEN PSMB3 PSMC3 PSMC4 PSMD10 PSMD14 PSMD2 PSME3 PSMG1 PSMG3 PTGDS PTGFRN PTGS2 PTHLH PTK7 PTPN12 PTX3 PUF60 PUS7 QNG1 RAB31 RAB32 RAD51AP1 RAI14 RANBP1 RBM20 RBM6 RBP1 RCAN1 RFC2 RFC4 RHCG RHOC RIDA RIPK2 RNASEH2A RNF125 RPA3 RPL39L RPN1 RPS6KC1 RRAS2 RRM2 RSAD2 RSRC1 RTP4 RUVBL1 SACK1B SAE1 SCG5 SCIN SEC31B SEC61A1 SELENOM SELENOT SEMA3C SENP2 SERPINA1 SERPINE1 SERPINE2 SERPINH1 SESN1 SGSM2 SH3BGRL2 SH3PXD2B SHISA2 SINHCAF SKA1 SKA2 SKP2 SLC16A1 SLC16A6 SLC16A7 SLC22A3 SLC25A23 SLC2A1 SLC39A14 SLC39A4 SLC39A6 SLC39A7 SMC4 SMIM3 SMS SMYD3 SNAI2 SNRNP40 SNX31 SORBS2 SOX4 SPAG5 SPC25 SPINK5 SPNS2 SPP1 SRRM2 SSR3 STAT1 STEAP1 STIP1 STK3 STT3A SULF1 SULF2 SUMF2 SYNE1 TAF12 TAP1 TAPBPL TDO2 TENM2 TGFB1 TGFBI TGFBR3 TGIF1 TGM3 THBS1 THBS2 THOC6 TIGAR TIMM50 TIMP1 TK1 TM2D2 TMEM117 TMEM158 TMEM185B TMEM200A TMEM208 TMPRSS11B TMSB10 TMT1A TNC TNFAIP6 TNFRSF12A TNFSF10 TPBG TPPP TPRA1 TPST1 TPX2 TREM1 TRIP13 TRMT10C TRMT112 TTC7B TUBG1 TUSC3 TYMP TYMS TYROBP UBE2C UBE2L6 UBE2S UBE2T UHRF1 ULK3 UMPS URI1 USP18 VANGL2 VEGFC WARS1 WDHD1 WDR72 WWTR1 XPR1 XRCC2 XRN2 YKT6 YWHAH ZBTB16 ZBTB20 ZC3H7B ZIC2 ZNF160 ZNF611 ZNF721 ZNHIT1 ZNRD2

Column: pone.0218989.s011.xlsx-S9A_File-Unnamed_2
Caption: in entire cohort identified 27 significant predictors of survival (OS and/or DFS) (Table 4; **S9A File**)  Kaplan-Meier curve analysis of significant gene entities in various sub cohorts of patient with laryngopharyngeal cancer in TCGA.Kaplan-Meier analysis of individual genes for their survival in TCGA laryngopharyngeal cancer cohort (A). Kaplan-Meier analysis of combination markers for their survival in TCGA laryngopharyngeal cancer cohort (B).(XLSX)  Click here for additional data file
Genes (67): ACTL6A ANO1 AP2M1 APMAP ATP1B1 ATP6V1C1 CBLL1 CEP63 CEP76 CLPTM1L DHCR7 DNAJB11 DPH3 EPS8 FADD FXR1 GSK3B GTF2E1 ICE1 IGF2BP2 IL1RAP INTS8 KLHL12 KLHL13 LANCL2 MAP3K13 MAP4K3 MFN1 MSL2 NCBP2 NCEH1 PAIP1 PAK2 PFN2 PHLDB2 PIK3CA POLR1F PPFIA1 PSMD2 PSPH PUS7 PYCR3 RBM22 RNF13 RPN1 RYK SDE2 SENP2 SLC33A1 SMC4 STK3 TBCCD1 TERF1 TFRC TMEM267 TNK2 TPPP TYW2 U2SURP UBA5 UBE2Q1 VKORC1L1 WBP11 WDR53 WWTR1 ZNF12 ZNF687

Column: pone.0218989.s010.xlsx-S8A_File-Unnamed_2
Caption: showed a significant alteration (FC >±2) in the expression levels (Table 3; Fig 4A–4F; **S8A File**)  List of significant gene entities which are differentially expressed and Kaplan-Meier curve analysis in various sub cohorts of patients with laryngopharyngeal cancer in TCGA.List of significant gene entities which are differentially expressed in various sub cohorts of patients with laryngopharyngeal cancer in TCGA (A). Kaplan-Meier analysis of differential genes for their survival in various sub cohorts of patients with laryngopharyngeal cancer in TCGA (B).(XLSX)  Click here for additional data file
Genes (80): ABCB10 ALCAM ANKIB1 ARFGAP3 AUTS2 CAD CBLL1 CCDC126 CDC42BPB CDK13 CDK6 CDK8 CENPF CHML CPNE2 CYP3A5 DCUN1D1 DENND4A DHX9 DROSHA EFTUD2 EHHADH EML4 EXOC8 FBXO28 GABRA3 GREB1L GTF3C3 IFT70A IGF2BP3 ISG20L2 KCNS3 KIFC2 KLHL12 LCLAT1 LGALS8 MIB1 MTERF1 NCAPD2 NTAQ1 NUP133 NUP155 ORC5 P3H2 PAK2 PARP1 POLR1F PON2 PPP4R3B PRP4K PRRC2B RBM48 RRP15 RUVBL1 SAMTOR SCNN1A SKP2 SLC25A13 SLC35B3 SMARCA5 SMIM13 SPRTN SRRM2 STEAP1 STK26 STK38L SYT2 TFAP4 TMTC3 TPPP TRIP13 TTC27 TYW2 UTP25 VKORC1L1 WAPL WBP11 WDR43 ZBTB33 ZNF146

Column: pone.0218989.s010.xlsx-S8A_File-Unnamed_4
Genes (28): COMMD2 CWC22 DCUN1D1 FXR1 FYTTD1 GMPS HSPD1 IGSF9 IL1RAP LGALS8 LYSET MAFG MAPRE1 MFN1 NRCAM PAK2 PIK3CA RAB29 RNF13 RSRC1 SERPINE2 SLC4A1AP TMEM185B TOR1A UST ZBTB20 ZNF500 ZNF711

Column: pone.0218989.s010.xlsx-S8A_File-Unnamed_6
Genes (30): ABO ACTR6 ASB7 ATP13A3 ATP1B1 CCDC91 CEACAM3 CNTNAP5 ECT2 EEPD1 FBXO28 FLVCR1 FXR1 FYTTD1 GPI LONRF2 MAFG MFN1 MTHFD2 NCBP2 PAK2 PANX2 PIK3CA PRCC SLC4A1AP SMIM15 TMTC3 TOR1A TXNRD1 UBXN7

Column: pone.0218989.s010.xlsx-S8A_File-Unnamed_8
Genes (55): ABO AGR3 ALDH1A1 ALDH3A1 AP2M1 ATP6V1C1 CGN DDX18 DERL1 DIAPH2 EPHX1 EPS8 ERN2 GCLC GFPT1 GPRC5D IGF2BP3 MGAT5 MUC20 MYH14 NGDN NRCAM NUP205 P3H2 PAQR3 PLEKHG6 PPP2R5C PRCC RAPGEFL1 RBM22 RESF1 RMP64 RNF139 SCNN1A SLC11A2 SLC29A2 SLU7 SMARCA5 SPAST SPRTN STEAP2 SYT2 TMEM185B TMEM65 TP53BP2 TPPP TPRG1 TTLL12 TYW2 U2SURP UGT8 UPK1B UXS1 WDR53 ZNF800

Column: pone.0218989.s013.xlsx-S11A_File-Unnamed_2
Caption: 73 genes showed a high prevalence and were altered in >20% of the patients (**S11A File**)  List of significant gene entities which are differentially expressed in oropharyngeal HPV positive and negative in TCGA.List of genes altered (gene expression) in >10% of the TCGA Oropharynx HPV specific cohort (A). List of genes altered (gene expression) in >10% of the TCGA Oropharynx HPV positive specific cohort (B). List of genes altered (gene expression) in >10% of the TCGA HPV negative specific cohort (C). List of genes altered (gene expression) only in HPV positive specific cohort (D).(XLSX)  Click here for additional data file
Genes (398): ADGRD2 ADGRG1 ADGRG2 ADGRV1 ATOSA BICRAL CIBAR1 CRACR2A CXCL9 CXXC5 CYB5R1 CYB5R2 CYBB CYC1 CYP26A1 CYP27B1 CYP2E1 CYP3A5 CYP4B1 CYP4X1 CYSRT1 CYSTM1 D2HGDH DACT1 DAD1 DAPP1 DARS2 DBN1 DBT DCBLD1 DCBLD2 DCLRE1C DCN DCTPP1 DCUN1D1 DCUN1D5 DDA1 DDIT4 DDOST DDX3Y DDX60 DEDD DENND1A DENND2D DENND4B DENND4C DEPDC1 DESI1 DHCR7 DHFR2 DHRS2 DHRS7 DHRSX DHX9 DIAPH3 DIP2A DIS3L2 DKK1 DKK3 DLG4 DLGAP5 DLX5 DMKN DMTF1 DMXL1 DNAAF5 DNAH17 DNAJB11 DNAJB14 DNAJB5 DNAJC14 DNAJC19 DNMT3B DNTTIP1 DOCK8 DOCK9 DOLK DPF2 DPP3 DRAM1 DRAP1 DRG1 DSG2 DTD1 DTL DUOX1 DUS4L DUSP10 DUSP14 DUSP9 DVL3 DYNC1I1 DYRK1B DYRK3 DYSF E2F7 EBF1 EBLN2 ECD ECE2 ECHDC2 ECM1 ECT2 EDARADD EDEM2 EDN2 EDNRA EEFSEC EFHC1 EFNA1 EFNB1 EGFL6 EGFR EGLN3 EGR3 EHD2 EHF EIF1AY EIF2AK3 EIF2S2 EIF4EBP1 EIF4G1 EIF5A EIF5A2 ELAVL1 ELFN1 ELL3 ELP5 EMC10 EMC8 EMG1 EMILIN1 EML1 EML6 EMP1 EMP3 EN1 ENAH ENDOU ENG ENO1 ENO2 ENTPD4 ENTREP1 ENY2 EPC1 EPDR1 EPHB4 EPHX2 EPM2AIP1 EPS8L1 EPSTI1 EPYC ERAL1 ERF ERI3 ESF1 ESM1 ETV4 ETV5 ETV7 EVA1A EVA1B EVPL EXO1 EXOSC5 EXT1 EXT2 EXTL3 EZH1 FABP5 FADD FAM107A FAM107B FAM131A FAM13B FAM161B FAM185A FAM20C FAM3B FAM3D FAM43A FAP FAR1 FARSA FAT1 FBLIM1 FBLN1 FBLN2 FBN1 FBN2 FBXO17 FBXO5 FBXW12 FDCSP FEN1 FERMT2 FGD6 FGF19 FHL3 FIBP FILIP1L FIS1 FJX1 FKBP10 FKBP4 FKBP6 FKBP7 FKBP9 FKBPL FLNA FLOT1 FMNL2 FMO3 FMOD FN1 FNBP1 FNBP4 FNDC1 FOLR3 FOSL2 FOXC2 FOXD1 FOXF2 FOXM1 FOXO1 FSCN1 FSTL3 FTH1 FTL FUCA2 FUS FUT1 FUT6 FUT8 FUZ FXR1 FYTTD1 FZD1 FZD2 FZD6 G6PD GAA GABARAPL2 GABRP GABRR1 GAK GALNT12 GALNT15 GALNT18 GALNT2 GARIN5A GAS1 GBP5 GBP6 GDAP2 GDPD3 GEMIN2 GEMIN7 GFPT2 GGNBP2 GGT5 GGT6 GIMAP7 GINS2 GINS3 GJA1 GJC1 GKAP1 GLCCI1 GLIS2 GLO1 GLRX2 GLRX3 GLT8D2 GLUD1 GMNN GMPPA GMPS GNA12 GNB2 GNB4 GNE GNL3L GNLY GNPNAT1 GNRH1 GPALPP1 GPC4 GPNMB GPR158 GPR161 GPR27 GPR39 GPR68 GPRASP1 GPX8 GRAMD1C GRB10 GRHL3 GRINA GSAP GSDMB GSDME GSTM3 GSTO1 GTF2F1 GTF2H3 GTF2H4 GUCY1B1 GXYLT2 GYG1 H1-10 H1-2 H2AC25 H2BC12 H2BC9 HAS2 HASPIN HAT1 HAUS2 HCFC1R1 HDGF HDGFL3 HERC5 HEXB HEY1 HIBADH HIP1 HJURP HLF HLTF HLX HMG20B HMGB3 HMOX1 HNRNPF HOPX HOXA1 HOXA10 HOXA3 HOXA4 HOXA7 HOXB7 HOXB9 HOXC10 HOXC13 HOXC6 HOXC9 HOXD10 HOXD11 HOXD13 HPGD HPGDS HPRT1 HRH1 HS3ST3A1 HSD17B6 HSF1 HSP90AB1 HSPA2 HSPB8 HSPH1 HTATIP2 HTRA1 HTRA3 HYAL2 HYCC2 IBSP ICAM1 ICMT ID1 ID3 IDNK IFI27L2 IFI44 IFI44L IFT22 IGF2BP3 IGFBP3 INTS6L MACROH2A2 MIGA2 MINDY1 MRPL58 NOTCH1 PIMREG POFUT4 RIDA RTL8A RTL8C SACK1B SACK1F SELENOI SINHCAF TAFA5 TENT5C TLCD3A

Column: pone.0218989.s013.xlsx-S11B_File-Unnamed_2
Genes (126): ADGRG2 ADGRV1 BICRAL CRACR2A CXXC5 CYC1 CYP2E1 CYP4B1 CYP4X1 DARS2 DBN1 DCLRE1C DCUN1D1 DEDD DENND1A DENND2D DENND4B DHFR2 DIP2A DLGAP5 DNAJB11 DNAJC14 DNAJC19 DNTTIP1 DPF2 DRAM1 DTL DUSP10 DVL3 DYRK1B ECE2 ECHDC2 ECT2 EDARADD EDEM2 EEFSEC EFHC1 EGR3 EHF EIF2AK3 EIF4G1 ENO2 ENTREP1 ENY2 EPC1 EPHX2 EPM2AIP1 ETV5 EVPL EXO1 EXOSC5 EZH1 FAM107A FAM131A FAM13B FAM161B FAM185A FAM3B FAM3D FBXO17 FBXO5 FEN1 FGD6 FJX1 FKBP4 FKBP6 FKBPL FMO3 FNBP1 FNBP4 FOXD1 FUS FUT6 FUZ FXR1 FYTTD1 FZD6 GAA GABRP GAK GALNT12 GARIN5A GAS1 GBP6 GDAP2 GGNBP2 GGT6 GINS3 GKAP1 GMNN GMPS GNE GNPNAT1 GNRH1 GPALPP1 GPNMB GPR161 GPR39 GRAMD1C GSAP GUCY1B1 H1-10 HAT1 HERC5 HJURP HLF HLTF HNRNPF HOXA3 HOXA4 HOXB7 HOXC6 HOXC9 HPGD HPGDS HRH1 HSPA2 ICAM1 ID1 IFT22 IGF2BP3 INTS6L MIGA2 MRPL58 PIMREG SINHCAF

Column: pone.0218989.s013.xlsx-S11C_File-Unnamed_2
Genes (131): ADGRD2 CXXC5 CYC1 CYP3A5 CYSRT1 DAD1 DCN DCUN1D1 DCUN1D5 DEDD DEPDC1 DHCR7 DHRS7 DHX9 DKK3 DLG4 DLGAP5 DMTF1 DNAAF5 DNAJB11 DNAJB5 DNAJC19 DNMT3B DOLK DRAM1 DSG2 DTD1 DUSP10 DVL3 DYNC1I1 ECD ECE2 ECT2 EDEM2 EGFR EGLN3 EHD2 EIF4G1 EIF5A EIF5A2 ELAVL1 EMILIN1 EML1 ENO2 ENY2 EPHB4 ERAL1 ERI3 ETV5 EVA1A EXT1 FABP5 FADD FAM131A FAM185A FARSA FBLN2 FERMT2 FILIP1L FKBP10 FKBP4 FKBP9 FLNA FMOD FN1 FNBP4 FNDC1 FOXC2 FOXD1 FOXF2 FOXM1 FSCN1 FTL FUT8 FXR1 FYTTD1 FZD1 FZD2 FZD6 G6PD GAK GALNT15 GALNT2 GAS1 GBP5 GEMIN2 GFPT2 GGT5 GJA1 GLO1 GLRX2 GLRX3 GLUD1 GMPS GNA12 GNPNAT1 GPALPP1 GPC4 GPR161 GPR68 GRAMD1C GRB10 GRINA GSDME GSTM3 GSTO1 GTF2F1 GTF2H4 H2BC9 HAT1 HAUS2 HDGFL3 HEY1 HIBADH HIP1 HLTF HLX HMGB3 HOXA1 HOXC10 HSF1 HSP90AB1 HTATIP2 IFT22 IGFBP3 MINDY1 PIMREG RIDA SACK1B SELENOI SINHCAF

Column: pone.0218989.s013.xlsx-S11D_File-Unnamed_2
Genes (50): ADGRG2 ADGRV1 CRACR2A CYP2E1 CYP4B1 CYP4X1 DBN1 DENND2D DIP2A DNAJC14 DNTTIP1 ECHDC2 EDARADD EEFSEC EGR3 EHF ENTREP1 EPHX2 EPM2AIP1 EVPL EXOSC5 EZH1 FAM107A FAM13B FAM3B FBXO5 FEN1 FKBP6 FKBPL FNBP1 FUZ GABRP GALNT12 GARIN5A GGNBP2 GGT6 GINS3 GKAP1 GNE GNRH1 GUCY1B1 HERC5 HLF HOXA3 HOXA4 HOXB7 ID1 IGF2BP3 MIGA2 MRPL58

Column: pone.0218989.s009.xlsx-S7D_File-Unnamed_2
Caption: 2876 from laryngopharyngeal samples with FC >2 and a p-value of <0.05 were identified (**S7A File**)  Database annotation of significant gene entities and percentage alteration in patients with laryngopharyngeal cancer in TCGA.List of differentially expressed genes obtained from laryngopharyngeal specific cohort (A). Gene Ontology categories from TOPPFUN enrichment analysis for laryngopharyngeal cancer gene entities (B). KEGG and Reactome pathways obtained from TOPPFUN enrichment analysis for laryngopharyngeal cancer gene entities (C). List of genes altered (mRNA expression) in >10% of the TCGA laryngopharyngeal specific cohort (D).(XLSX)  Click here for additional data file
Genes (681): AADAC ABCB10 ABHD10 ABO ACBD6 ACP1 ACTL6A ACTN4 ACTR6 ADAM9 AFF2 AGR3 AHR ALCAM ALDH18A1 ALDH1A1 ALDH3A1 ALG2 ALG9 AMMECR1L AMZ2 ANGEL2 ANKIB1 ANKRD34A ANO1 AP2M1 APMAP ARFGAP3 ARL13B ARMC10 ARPC1A ASAP1 ASB7 ASNS ASTE1 ATF2 ATG3 ATP13A3 ATP1B1 ATP2C1 ATP6V1C1 ATPSCKMT ATR AUTS2 AZIN1 B3GALNT1 BCHE BET1 BEX2 BIK BLMH BMP15 BPNT2 BRD2 BRIX1 BRMS1L BUD31 CACYBP CAD CAMK2G CAND1 CAPRIN1 CASK CBFB CBLL1 CBX1 CCDC116 CCDC126 CCDC127 CCDC152 CCDC91 CCNP CCSAP CCT2 CDC42BPB CDC5L CDCA7L CDK13 CDK6 CDK8 CDV3 CEACAM3 CEBPZ CENPF CEP170B CEP19 CEP63 CEP70 CEP76 CEP83 CERS6 CES4A CFAP263 CGN CHCHD7 CHML CIMIP2A CKAP5 CLDN1 CLDN16 CLPTM1L CMBL CNPPD1 CNTNAP5 COA6 COL4A6 COMMD2 COP1 COPS5 CPNE2 CPSF3 CPT1A CRACR2B CRAT CREBL2 CRNKL1 CSE1L CSNK2A2 CSRP1 CSTF1 CUL2 CWC22 CYP3A5 DARS2 DBF4 DBNDD1 DCAF13 DCAF17 DCUN1D1 DDHD2 DDX18 DENND4A DERA DERL1 DHCR7 DHX9 DIAPH2 DLX5 DMTN DNAJB11 DNAJC2 DNAJC8 DND1 DNM1L DPH3 DPP3 DRC9 DROSHA DSG2 DTD2 DUS4L DYNLT2B E2F4 E2F5 EBAG9 ECT2 EDA EDEM2 EEIG1 EEPD1 EFTUD2 EGLN3 EHHADH EID2 EIF2S2 EIF5A2 ELAPOR1 ELF3 ELOVL5 ELP1 EML4 ENY2 EPB41L1 EPB41L4B EPCAM EPHX1 EPS8 ERLIN2 ERN2 ETNK1 EXOC8 EXOSC10 EXT1 FAABTP FADD FAIM FAM117B FAM20B FANCF FASTKD3 FBN2 FBXO28 FETUB FIBCD1 FIP1L1 FKBP14 FLVCR1 FOXM1 FRRS1L FRS2 FXR1 FXR2 FYTTD1 FZD1 FZD6 G2E3 G3BP2 GABRA3 GABRR2 GARNL3 GCLC GFM1 GFPT1 GGPS1 GMPS GNA12 GNA13 GNPAT GNPNAT1 GOLGA5 GPAT3 GPATCH2 GPC4 GPI GPNMB GPR160 GPRC5D GRB7 GREB1L GRK2 GSK3A GSK3B GTF2E1 GTF2E2 GTF2H1 GTF2H4 GTF2IRD2 GTF3C1 GTF3C3 GZF1 H2BC9 HAUS6 HHLA1 HID1 HLTF HMGB3 HMGXB3 HMGXB4 HNRNPLL HRG HS2ST1 HSPD1 ICE1 IFT22 IFT57 IFT70A IGF2BP2 IGF2BP3 IGSF10 IGSF9 IL12A IL1RAP IL25 IMPACT INTS13 INTS2 INTS8 IRX2 ISG20L2 ITFG1 IWS1 JOSD1 KCNS3 KDM3A KIF14 KIFC2 KLHL10 KLHL12 KLHL13 KLHL15 KLHL42 KPNA1 LACTB2 LANCL2 LAPTM4B LCLAT1 LDHB LEF1 LEMD1 LENEP LGALS8 LIPH LIPT1 LMNTD1 LONRF2 LPCAT1 LPIN1 LRP12 LRRC58 LSG1 LTBP4 LY6D LY6E LY6K LYSET LZTS3 MAD1L1 MAFG MAGEA11 MAGEA12 MAIP1 MAK16 MANSC1 MAP3K13 MAP3K21 MAP3K7 MAP4K3 MAP6 MAPRE1 MBD4 MCHR2 ME2 MED30 MED6 MEST METTL13 METTL4 MFN1 MGAT2 MGAT5 MGME1 MIB1 MIX23 MLF1 MMP7 MNAT1 MPHOSPH10 MPP3 MPV17L MRPL19 MRPL3 MRPL47 MRPS2 MRPS30 MSL2 MTCL1 MTERF1 MTERF3 MTFR1 MTHFD2 MUC20 MUC4 MYH14 MYLK MYO10 NAA30 NAA50 NCAPD2 NCBP1 NCBP2 NCEH1 NCK1 NDOR1 NEK8 NEU1 NEUROD2 NGDN NHS NINL NKAIN3 NOBOX NOL11 NOL8 NOS1 NOS1AP NPAS2 NPL NPTX2 NRCAM NSMCE3 NTAQ1 NUDCD1 NUP107 NUP133 NUP155 NUP205 NUP85 ODC1 OR6A2 ORC5 OSMR OSR1 P2RY1 P3H2 PAIP1 PAK2 PALB2 PANX2 PAPOLA PAPPA2 PAQR3 PARP1 PAXIP1 PCDHB1 PDAP1 PDGFA PFN2 PHC3 PHF14 PHLDB2 PHYHD1 PIGX PIK3AP1 PIK3CA PIK3CB PIK3R4 PKD1L2 PKHD1 PLBD1 PLEKHA3 PLEKHG6 PLOD3 PLPBP PLXNA1 PLXNA2 PMEPA1 PNMA1 PNPT1 POLR1F POLR2D POLR3C POMK PON2 PPAT PPFIA1 PPP1R15A PPP2R5C PPP4R3B PPT1 PRAME PRCC PRKRA PRP4K PRPF4 PRPSAP2 PRRC2B PSAT1 PSMC2 PSMD2 PSME4 PSMF1 PSPH PTK2 PTPN2 PTPRT PUF60 PUS7 PXYLP1 PYCR3 PYGO2 PZP R3HDM1 R3HDM2 RAB21 RAB29 RAD1 RAD21 RAF1 RAI14 RALGDS RANBP6 RAPGEFL1 RASL11A RBBP8 RBM22 RBM48 RECQL RESF1 RFC4 RHNO1 RIDA RIOK1 RIPK2 RMP64 RNF13 RNF138 RNF139 RNF14 RNF168 RNF215 RPAP3 RPL39L RPN1 RPRD1A RPS6KC1 RRP15 RSRC1 RUVBL1 RYK SACK1D SAMTOR SAV1 SCGB3A1 SCNN1A SCRN3 SDE2 SEH1L SEL1L SEMA4G SENP2 SEPHS1 SEPHS2 SERPINI2 SH3BP4 SHMT2 SINHCAF SKIL SKP2 SLC10A1 SLC11A2 SLC25A13 SLC25A32 SLC29A2 SLC33A1 SLC35A5 SLC35B3 SLC39A4 SLC44A1 SLC4A1AP SLU7 SMAD2 SMAGP SMARCA5 SMC4 SMC6 SMG6 SMIM13 SMIM15 SNAPC1 SNX13 SNX2 SNX30 SOCS5 SOX13 SPAST SPATA46 SPIRE1 SPRED2 SPRN SPRTN SRRM2 SSB SSRP1 ST3GAL3 ST6GALNAC1 STAG1 STEAP1 STEAP2 STK26 STK3 STK38L SULF1 SUMF2 SYT2 TACC1 TADA1 TAF12 TAF1A TASP1 TATDN1 TBC1D23 TBC1D31 TBCCD1 TBCE TBL2 TCFL5 TERF1 TES TFAP4 TFDP2 TFRC TGFBR3 TGIF1 THAP5 THNSL1 TM2D2 TMEM184B TMEM185B TMEM209 TMEM230 TMEM260 TMEM267 TMEM60 TMEM64 TMEM65 TMEM68 TMEM97 TMPRSS4 TMTC3 TNC TNK1 TNK2 TOM1L1 TOP1MT TOPBP1 TOR1A TOR1B TP53BP2 TPPP TPRG1 TRHR TRIB1 TRIM37 TRIP13 TRMT10C TRMT1L TRMT6 TRMT61B TRRAP TSEN15 TTC13 TTC27 TTI1 TTI2 TTLL12 TXNRD1 TYW2 U2SURP UBA5 UBE2Q1 UBXN2A UBXN7 UGT8 UMPS UPK1B URI1 UST UTP23 UTP25 UXS1 VANGL2 VKORC1L1 VMA21 VOPP1 VTA1 VTI1B WAPL WBP11 WDR41 WDR43 WDR53 WDR70 WDR75 WDSUB1 WIPI1 WWP1 WWTR1 XPOT XPR1 XRN2 YKT6 ZBTB11 ZBTB20 ZBTB33 ZBTB41 ZC3H14 ZC3H7B ZDHHC4 ZFAND1 ZNF12 ZNF146 ZNF189 ZNF275 ZNF500 ZNF600 ZNF639 ZNF687 ZNF711 ZNF800 ZNRF3 ZSCAN21
